Gene lists read by software from the paper's tables and supplementary files (Rummagene). Names were converted to human gene symbols, whatever the organism studied; row order is not kept.

Genes (11): HMGB1 HSPA1A TLR1 TLR10 TLR2 TLR3 TLR4 TLR5 TLR6 TLR7 TLR9
Column: pone.0096351.pdf-0-Antibody

Genes (8): CCL3 CCL4 CCL5 CD80 GAPDH ICAM1 IL6 TNF
Column: pone.0096351.pdf-2-Name

Paper: PMC4014502
